Paper: PMC8056496
Source: Rummagene, which extracts columns of genes from supplementary tables. Genes are given as human symbols even where the study used another organism, and not in the table's order.

Column: 12920_2021_Article_956.nxml--Nearest_gene
Caption: 0.05. Results of association analysis between SNPs and PA risk are shown in Table **2**  SNP associations with PA riskp valueLINC00673TERTWNT2BNR5A2ETAA1ZNRF3SUGCTPDX1MIR1208TP63TNS3HNF1AGRPHNF4GLINC-PINTSMC2NOC2L13q22.1HNF1BBCAR1MYCCHI3L2CD44
Genes (19): BCAR1 CD44 CHI3L2 ETAA1 GRP HNF1A HNF1B HNF4G MYC NOC2L NR5A2 PDX1 SMC2 SUGCT TERT TNS3 TP63 WNT2B ZNRF3
